Paper: PMC12433915
Gene lists read by software from the paper's tables and supplementary files (Rummagene). Names were converted to human gene symbols, whatever the organism studied; row order is not kept.

Column: mmc1.pdf-1-Target
Genes (8): LRP6, MYC, TBP, LRP5, PPARD, CCND1, HPRT1, APEX1
